Paper: PMC9492654
Source: Rummagene, which extracts columns of genes from supplementary tables. Genes are given as human symbols even where the study used another organism, and not in the table's order.

Column: 41598_2022_18940_MOESM1_ESM.docx-3-Probe
Caption: Images and section drawings of sampled slag mounds, (a) Slag Mound **1**  Supplementary Information 4
Genes (8): C7, C12orf57, C6, C4A, C2, C3, C9, C5
